Gene lists read by software from the paper's tables and supplementary files (Rummagene). Names were converted to human gene symbols, whatever the organism studied; row order is not kept.

Genes (159): ADA2, ADCY9, ADGRF1, ADM2, AIM2, ALDH1L2, ANOS1, APOL1, ARHGAP19, ARHGAP6, ARHGDIB, ARSD, ASB2, ASS1, ATP6V0A1, BCAM, BCL6, BEND7, BEX1, BMAL2, BST2, BTC, BTN2A2, CACNA2D1, CAV1, CBS, CCDC149, CCDC18, CCNB1, CDC25C, CDCA8, CEP78, CFAP20DC, CFAP251, CHTF18, COL16A1, COL1A1, COL1A2, COL5A1, COL6A1, COL6A2, CSGALNACT1, CSPG4, CTNNAL1, CXCL17, CYRIA, DBNDD1, DENND1C, DKK1, DNAJA4, DNAJB9, DNMT1, DUOX2, DUSP8, ELOVL7, ESPL1, FAM174B, FBN2, FBXO32, FLI1, FST, GBP2, GINS1, GJB5, HAGH, HERC3, HLA-DQB1, HMCN1, HMGA2, HTRA1, IFI27, IFI44, IFI6, IFITM1, IFITM3, IFNGR1, IL1RAP, IRX3, ISG15, ITGA6, ITGB4, KCNJ5, KRT14, LAMA3, LGALS7, LIG1, LPAR5, LRCH2, LRP3, LRRC8C, LRRN1, MAGED4, MAPK8IP2, MCM4, MCTP1, MITF, MX1, MX2, MYLIP, MYO19, NALF2, NCAPD2, NDN, NECTIN4, NEURL3, NHLH2, NOTCH2, NR1D1, NSUN7, OAS2, ORC1, P2RY6, PC, PCDH20, PDZK1IP1, PFAS, PLCD4, PLK1, PLK4, PNPLA2, PPM1H, PPP1R9A, PRKACB, PTPRS, PTPRZ1, QPCT, RXRB, SCARA3, SDC1, SEMA3A, SEZ6L2, SFXN2, SGPP2, SIPA1L3, SKP2, SLC25A23, SLC34A2, SMC4, SNAI2, SORL1, SPDL1, SYT11, TAGLN, TCIM, TFPI2, TIMELESS, TLR6, TMC5, TMOD2, TNFRSF19, TNFSF13, TRAIP, TTC12, UHRF1, VWA5A, ZDHHC21, ZNF367, ZNF433, ZNF844
Column: Table_1.XLSX-Table_S2-Table_S2_The_DEGs_comparing_non-infected_baseline_CF_AEC_to_non-CF_AEC_with
Caption: using TaqMan® pre-designed primer/probes (ThermoFisher Scientific). Details on all primer probes are listed in **Table S8**  Click here for additional data file

Genes (611): AADAT, ABHD16B, ABLIM1, ABRAXAS1, ACAT2, ACOT2, ACSF2, ADAMTS15, ADAMTS9, ADCY4, ADGRF4, ADORA2B, AFAP1L1, AFAP1L2, AGAP1, AGPAT5, AHCY, AKAP3, AKR1B1, AKR7A2, ALDH1A3, ALG14, ALOX15B, ANGPT1, ANKH, ANPEP, AP1S3, APOBEC3A, ARHGAP17, ARHGAP33, ARHGEF26, ARL4C, ARMCX1, ARRDC4, ARSA, ASB1, ASS1, ATP2C2, ATP6V0E2, ATP8B3, ATXN7, B3GLCT, B3GNT2, B3GNT8, B4GALT1, B9D1, BACH1, BCL11B, BCL6, BCL7C, BEND7, BICD2, BMP2, BMPR2, BRI3BP, BTG1, BTN2A2, C17orf58, C1RL, C1orf115, C1orf74, C2orf66, C3, CABYR, CALCRL, CAMK2N1, CAPS, CARD10, CBLC, CCDC167, CCDC74B, CCN1, CCNB1IP1, CCND2, CCNJL, CCNL1, CCRL2, CCSAP, CD40, CD82, CD99, CDC42BPG, CDH5, CDIP1, CDKL5, CEBPB, CELSR2, CEP78, CHAD, CHP1, CHST9, CIB2, CISD1, CITED4, CLEC2B, CLIC4, CLMP, CNIH3, CNTN1, CNTNAP1, CNTNAP3B, COL13A1, COL8A1, COMTD1, CP, CPT1B, CREB3L2, CREBRF, CSF1, CSPG4, CSRP2, CSTB, CTNNAL1, CTSL, CTXN1, CXCL1, CXCL2, CXXC4, CXorf38, CYFIP2, CYP2S1, DBF4B, DCAKD, DCN, DEF6, DENND2D, DENND5A, DENND5B, DEPDC1B, DEPDC7, DHRS7, DLK2, DNAH14, DNM3, DOCK4, DOCK8, DPCD, DQX1, DUSP16, DUSP22, DUSP23, DYNC2I2, E2F8, EFNA1, EFR3A, EFS, EIF3L, EIF4B, EIF4EBP1, ELOVL7, EMC7, ENC1, ENKUR, ENPP5, ENTPD3, ENTPD6, EPM2A, EPN3, EPOR, ERP44, ESPN, ETS2, ETV4, EXPH5, EYA2, F2R, FAM117B, FAM135A, FAM168B, FAM229B, FANCE, FARP1, FAS, FAXC, FBXL16, FER1L6, FHL2, FKBP1B, FKBP5, FOSB, FOSL2, FOXA2, FOXL2, FSTL1, FUCA2, FXYD5, GALNT10, GAS2L3, GBA1, GBP3, GBP6, GCSH, GDF11, GHDC, GHR, GINS4, GIPC2, GPD1L, GPD2, GPR155, GPR157, GPR85, GPSM2, GRAMD2A, GREB1L, GRK3, GSTO2, GTF2B, H1-0, H2AC6, H2BC12, H2BC21, H2BC5, H4C14, H4C15, HAGHL, HCAR2, HES2, HEY1, HIBCH, HLA-A, HMOX1, HOMER3, HOOK1, HPS3, HRH1, HRNR, HSCB, HSPA1A, HSPA2, HSPA4L, HSPA5, HYAL1, ICAM1, ICAM3, ICAM5, IGSF8, IGSF9, IL15, IL17RC, IL1R2, IL27RA, IL36RN, IMPA1, INHBA, INPP4B, IRAG2, ITGAE, ITGB6, ITPKB, ITPR1, IVL, JAK1, JMJD7-PLA2G4B, KCNC4, KCNG1, KCNMA1, KCNMB4, KCNS3, KIAA1549, KIF26B, KITLG, KLF6, KLHL23, KMO, KREMEN1, KRT10, KRT13, KRT6A, KRT6C, KYAT1, LCAT, LCP1, LMCD1, LMF2, LMO4, LPXN, LRCH2, LRP10, LRP3, LRRK2, LRRN1, LYLDT1, MACC1, MAD2L1BP, MAOA, MAP10, MAP3K12, MAP3K8, MAP3K9, MAP6D1, MAPK10, MAPK8IP2, MARVELD2, MAX, MBD5, MBNL3, MDGA1, MDK, MED13, MEGF9, MEX3A, MEX3B, MEX3D, MGAT4A, MGLL, MICAL2, MOK, MPND, MPPE1, MPZL3, MUC1, MXRA5, MYDGF, MYL5, MYLK, NANOS1, NAV3, NCOA2, NEK6, NET1, NEU3, NEURL1B, NFASC, NFKB2, NGFR, NHERF2, NME5, NOD2, NR4A2, NRCAM, NT5DC3, NTN4, NTNG1, NUDT11, NXN, NXT2, OAT, OLFML3, OR2A7, OSBPL7, OSMR, OTUB2, OTUD3, OVOL2, P2RY2, PABPC1L, PABPC4, PADI3, PAG1, PALMD, PAOX, PAQR7, PARD6B, PARD6G, PARP3, PCDH1, PCDH9, PCSK9, PCYT2, PDE4A, PDIA6, PDZD7, PDZD8, PDZK1IP1, PEG10, PELI3, PGAP1, PGGHG, PHACTR1, PHGDH, PI3, PIGG, PIK3C2B, PIK3R1, PIM1, PIM3, PLB1, PLCD4, PLCH2, PLCXD1, PLCXD2, PLEKHG1, PLIN4, PLLP, PLSCR4, PLXNC1, PMEPA1, POLH, POPDC1, POU6F1, PPIC, PPP1R1C, PPP1R3C, PPP1R3E, PRDM8, PRICKLE4, PRKACB, PROM2, PRR11, PRR7, PRRT3, PRSS27, PTK2B, PTN, PTPN12, PTPRS, PTTG1, PXMP4, QKI, QPCT, R3HCC1L, RAB27B, RAB36, RAB3B, RAB43, RABAC1, RAET1E, RARRES1, RASGEF1A, RASGEF1B, RASSF6, RCL1, REEP2, REEP4, RELB, REPS2, RFLNB, RFX5, RGS17, RHOD, RMI1, RNF128, RNF138, RPGRIP1L, RPL23, RPL3, RPL4, RPL5, RPS3A, RTKN2, RTN4R, S100A12, SAA1, SAA2, SAA4, SAC3D1, SAMD5, SAMSN1, SBNO2, SCD5, SCEL, SCIN, SDK2, SEC11C, SERGEF, SERINC5, SERPINB3, SERPINB4, SERPINB9, SERPING1, SERPINI1, SFXN2, SGK1, SGPP2, SH2D3A, SH3BGRL2, SH3D19, SH3KBP1, SH3YL1, SHANK2, SLC18A2, SLC1A4, SLC20A1, SLC22A4, SLC26A1, SLC28A3, SLC29A3, SLC29A4, SLC2A9, SLC30A1, SLC35E2B, SLC35F3, SLC40A1, SLC41A2, SLC44A1, SLC4A7, SLC60A2, SLC6A14, SLC7A2, SLC7A7, SLC8B1, SLC9A8, SLC9A9, SMG1, SMG7, SMO, SNRK, SNX22, SNX30, SOBP, SOCS2, SORL1, SP140, SPACA9, SPART, SPDEF, SPEG, SPRR2E, SRGN, SSX2IP, ST6GALNAC5, ST8SIA4, STAT3, STK17B, STK32A, STK33, STRBP, STRIP2, SUGCT, SULF1, SVIP, SYDE2, SYT15, SYT8, SYTL3, TAGLN3, TBK1, TCIRG1, TCN2, TENT2, TENT4B, TESMIN, TGM2, THEM4, THRA, TIAM1, TIGD2, TIMP2, TIPE1, TLR1, TM2D2, TM6SF1, TMCO4, TMEM132A, TMEM184A, TMEM231, TMEM237, TMEM25, TMEM38A, TMPRSS11D, TMPRSS11E, TMSB15B, TNFAIP8, TNFRSF14, TNFRSF19, TNFSF14, TNFSF4, TPM1, TRAF2, TREM2, TRIB1, TRIM45, TRPV2, TSHZ2, TSHZ3, TSPAN15, TTC12, TTLL7, TXNDC16, TXNDC17, UBE4B, UCN2, UCP2, UNC5B, UPK1B, UQCC2, UQCC5, USF1, USP13, USP33, USP42, VCAN, VRK2, WBP1, WHAMM, WNT7A, WNT7B, WTAP, XG, XRRA1, ZDHHC14, ZNF136, ZNF219, ZNF224, ZNF248, ZNF264, ZNF275, ZNF350, ZNF438, ZNF467, ZNF484, ZNF488, ZNF613, ZNF618, ZNF658, ZNF775, ZNF850, ZNF879, ZPLD1, ZSCAN2
Column: Table_1.XLSX-Table_S3-Table_S3_The_unique_DEGs_for_CF_AEC_response_to_RV_infection
Caption: using TaqMan® pre-designed primer/probes (ThermoFisher Scientific). Details on all primer probes are listed in **Table S8**  Click here for additional data file

Genes (113): ABCA5, ACAP3, ACSS1, ADAM8, AGBL5, AGTPBP1, AIFM3, ALDH6A1, ALKBH7, AMBRA1, ANKRD18B, APH1B, ARHGAP26, ARL5B, ARMCX4, ATF5, AXL, B4GALNT3, BACH2, BCL2A1, BIVM, BLOC1S6, BRCA2, BRIP1, BTG3, CASP9, CAT, CBR3, CCDC117, CFAP44, CIITA, CTDSPL, CX3CL1, CXXC5, CYREN, DCAF10, DIPK1A, DORIP1, DTWD2, DYNC2LI1, ELMOD2, EPHB3, FAXDC2, FGF5, FLG, FLRT3, FOSL1, FZD5, GIPR, GMCL1, GPR37, GPT2, HIVEP2, HS3ST1, HS3ST3B1, IFT70A, ITPRIP, KCNJ2, KIAA0040, KIAA1217, KLHDC8B, KPTN, KRABD3, LIN52, LIX1L, LRIG3, LRRC28, LZTFL1, MCTP1, METTL4, MIER1, MMAB, MOSPD1, MOSPD3, NEDD1, NFKBIE, NRP2, NUBPL, NUDT16L1, PFKFB2, PHETA1, PHLDB3, PHLPP2, PIDD1, PLXNB3, PPOX, RAB17, RCAN1, RDH10, RGS20, RMI2, RNF122, SEMA3A, SERTAD1, SLC22A23, SLC25A16, SLC27A1, SRR, STEAP1, SYT12, TAF9B, TEKTIP1, TENM4, THTPA, TMEM17, TMEM219, TMEM64, TPRG1L, TRAF3IP3, TRIM36, ZFHX2, ZNF428, ZNF592
Column: Table_1.XLSX-Table_S4-Table_S4_The_unique_DEGs_for_non-CF_AEC_response_to_RV_infection
Caption: using TaqMan® pre-designed primer/probes (ThermoFisher Scientific). Details on all primer probes are listed in **Table S8**  Click here for additional data file

Genes (749): ABCD1, ACE2, ACER2, ACO1, ACP2, ACSL5, ADA, ADAM28, ADAR, ADGRA3, ADM, ADPRS, ADRB2, AGRN, AIDA, AIM2, AKAP7, ALDH1B1, ALDH4A1, ALDH7A1, ANKFY1, ANKIB1, AP5B1, APBA1, APOBEC3B, APOBEC3D, APOBEC3F, APOBEC3G, APOL1, APOL2, APOL3, APOL4, APOL6, APPL2, ARAP2, ARB2A, AREG, ARHGAP27, ARHGDIB, ARHGEF4, ARID5A, ARL14, ARL3, ARRDC2, ARRDC3, ARVCF, ASAH2, ASAH2B, ASPHD2, ATP10A, ATP10B, ATPSCKMT, ATXN7L1, AZI2, B2M, B3GALNT1, B3GNT7, B4GALT5, BAG1, BAK1, BATF2, BBC3, BCAT2, BCKDHB, BCL2L13, BCL2L14, BCL3, BCL7A, BEX2, BIRC2, BIRC3, BLTP3A, BLZF1, BPHL, BST2, BTC, BTG2, BTN2A1, BTN3A1, BTN3A2, BTN3A3, C17orf67, C1GALT1C1, C1QTNF1, C1R, C1S, C21orf91, C3AR1, C3orf38, C4orf33, C6orf62, CAB39, CADPS2, CALCOCO2, CALHM5, CALML3, CAMK2D, CARD16, CARD6, CASP1, CASP10, CASP4, CASP7, CASP8, CBX5, CBY1, CC2D2A, CCDC34, CCDC71L, CCDC74A, CCL2, CCL20, CCL5, CCNA1, CCND3, CCNDBP1, CCNJ, CD164, CD274, CD38, CD47, CD55, CD7, CD74, CDC25B, CEACAM1, CEBPD, CEL, CEP68, CEP70, CERK, CFAP251, CFAP300, CFH, CFHR1, CFLAR, CGAS, CH25H, CHMP5, CHRNA1, CHSY3, CIMAP1B, CISH, CKAP4, CLCF1, CLDN23, CLN8, CLTCL1, CLTRN, CMPK2, CMTM4, CMTR1, CNDP2, CNP, COXFA4L3, CPEB2, CPEB3, CRIP2, CSF3, CSRNP1, CST3, CTNNBIP1, CTNNBL1, CTSC, CTSO, CTSS, CXADR, CXCL10, CXCL11, CXCL16, CXCL17, CXCL3, CXCL8, CYLD, CYP2J2, CYP2U1, CYRIA, DAPP1, DCLRE1C, DCP1A, DDX52, DDX60, DDX60L, DENND3, DHX58, DIXDC1, DNAAF11, DNAI3, DNAJA1, DNAJC1, DNAL1, DNER, DNPEP, DPP4, DPYD, DST, DTD2, DTX3L, DUOX2, DUOXA2, DUSP1, DYNC2H1, DYNLT1, ECE1, EDARADD, EDN1, EDNRA, EFCAB11, EFHC1, EHD4, EIF2AK2, ELF1, ELFN2, ELMO2, ENDOD1, EPGN, EPSTI1, ERAP1, EREG, ERVK3-1, ETNK2, ETV7, EXOC3L1, FAM110C, FAM120C, FAM131A, FAM171A1, FAM171A2, FAM177B, FANK1, FBXO17, FBXO27, FBXO39, FBXO6, FGD2, FGF2, FGFR2, FHL3, FITM2, FMR1, FNDC3A, FOXN2, FRMD3, FSIP1, FYTTD1, GABRE, GALM, GALNT11, GAMT, GANC, GASK1B, GBP1, GBP2, GBP4, GBP5, GCA, GCH1, GCNT4, GET1, GLRX, GMPR, GNB4, GNG5, GOLM1, GPATCH11, GPBP1, GPR137B, GPR180, GRINA, GSAP, GSDMD, GTF2E2, GTPBP1, GTPBP2, H2AC18, H2AC19, H2AC20, H2AZ2, HADH, HAPLN3, HCAR3, HDAC9, HDX, HELZ2, HERC5, HERC6, HES4, HEXD, HIRA, HK2, HLA-B, HLA-F, HOMER2, HPSE, HS6ST1, HSD17B14, HSF2BP, HSH2D, HSPA1B, IDO1, IER2, IFFO2, IFI16, IFI27, IFI35, IFI44, IFI44L, IFI6, IFIH1, IFIT1, IFIT2, IFIT3, IFIT5, IFITM1, IFITM2, IFITM3, IFNB1, IFNL1, IFNL2, IFNL3, IFT81, IFT88, IGFBP4, IKBKE, IL15RA, IL18R1, IL1RN, IL22RA1, IL36G, IL4I1, IL6, IL7, IL7R, INKA2, INTS12, IRAK2, IRAK3, IRF1, IRF2, IRF7, IRF9, ISG15, ISG20, ISYNA1, ITGA5, ITM2B, JADE2, JAG2, JAK2, JPH1, JUNB, KAT2B, KBTBD11, KBTBD8, KCNQ5, KCNT2, KCTD14, KCTD7, KDM7A, KIF6, KLF4, KLHDC7B, KLHL13, KLHL24, KREMEN2, KRT15, KRT6B, KRT75, KYNU, L2HGDH, LAMP3, LAP3, LDLRAP1, LGALS3BP, LGALS9, LGMN, LIFR, LIPA, LMO2, LNPEP, LRP2, LRRC20, LY6E, LYN, LYRM7, LYSMD2, MACF1, MAN1A1, MAP2, MASTL, MCUB, METTL8, MFSD12, MID2, MIMS2, MITF, MLKL, MMP13, MOB3C, MORN4, MOV10, MPP7, MRGPRX3, MTCL2, MTMR11, MTURN, MUC15, MX1, MX2, MXD1, MYCBP2, MYCL, MYD88, MYORG, N4BP1, NADK, NAGK, NAMPT, NAPA, NBN, NCKAP5, NCOA7, NDUFA9, NDUFAF8, NECTIN2, NEURL3, NFE2L3, NFKBIA, NFKBIZ, NINJ1, NKX3-1, NLRC5, NMI, NMT2, NOCT, NOD1, NR1D1, NRP1, NT5C2, NT5C3A, NT5DC2, NT5E, NUB1, NUDCD1, NUDT3, NUPR1, OAF, OAS1, OAS2, OAS3, OASL, OGFR, OPTN, ORAI2, OTUD4, OTULINL, OVOL1, P2RX4, PABIR3, PALLD, PANK1, PANX1, PARP10, PARP12, PARP14, PARP4, PARP8, PARP9, PATL1, PBX1, PCBP4, PCDH17, PCDHGB4, PCGF5, PCYOX1, PDCD1LG2, PDCD4, PDE5A, PDGFRL, PDZD2, PELI1, PHACTR4, PHF11, PHLDB1, PHTF2, PI4K2B, PIK3AP1, PIK3R2, PITPNM3, PLA2G12A, PLAAT2, PLAAT4, PLAC8, PLAUR, PLEKHA4, PLEKHG7, PLEKHH1, PLSCR1, PMAIP1, PML, PNPT1, PNRC1, POMGNT2, PORCN, PPM1J, PPM1K, PPP1R14C, PRADC1, PRDM1, PRKAR2A, PRKD2, PRMT2IP, PROCR, PRR15, PRRT2, PSD3, PSMA3, PSMA4, PSMA6, PSMB10, PSMB9, PSME1, PSME2, PTPRA, PYCR1, RAB11FIP4, RAB40B, RAB4A, RAB8B, RABEPK, RABGAP1L, RAD9A, RASGRP3, RBCK1, RBM11, RBM43, RBMS2, RESF1, RET, RGCC, RGMB, RHBDF2, RHOBTB2, RICTOR, RIGI, RIMS2, RIPK1, RIPK2, RIPK3, RIPOR2, RND3, RNF114, RNF125, RNF149, RNF175, RNF19B, RNF213, RNF31, ROR1, RPS6KC1, RRBP1, RSAD2, RTP4, RUBCN, S1PR3, SAMD9, SAMD9L, SAMHD1, SAT1, SCARB2, SCLT1, SCO2, SDC2, SECTM1, SEMA3D, SERPINB1, SESN1, SESN3, SH3PXD2A, SHFL, SHISA5, SIDT1, SIRPB2, SIX1, SLC15A3, SLC16A1, SLC16A4, SLC18B1, SLC25A10, SLC25A28, SLC25A30, SLC25A37, SLC26A2, SLC2A11, SLC2A12, SLC39A10, SLC39A8, SLC66A3, SLC8A1, SLFN12, SLFN5, SMARCA5, SMCHD1, SMTNL1, SNCA, SNCG, SNX6, SOCS1, SOCS3, SOD2, SP100, SP110, SP140L, SPATA13, SPATS2L, SPTBN5, SQOR, SRGAP2, SRGAP2B, SRGAP2C, ST3GAL5, ST6GALNAC1, ST6GALNAC2, STARD4, STARD5, STAT1, STAT2, STAT5A, STC2, STIMATE, STMN1, STOML1, STOX2, STS, STX11, STX17, SUMF1, SUSD4, SYNPO2, SYTL1, SYTL2, TAGAP, TAPBP, TAPBPL, TCF4, TCF7, TCIM, TDRD7, TENM2, TENT5A, TENT5C, TGFBR1, TGM1, THEMIS2, THSD1, TICAM1, TIMM21, TINF2, TIPE3, TLDC2, TLE4, TLK2, TLR2, TLR3, TMC7, TMCC2, TMEM106A, TMEM107, TMEM123, TMEM140, TMEM168, TMEM171, TMEM229B, TMEM256, TMEM268, TMEM50A, TMEM62, TMEM63C, TMEM92, TMTC1, TMX1, TNFAIP2, TNFAIP3, TNFAIP6, TNFRSF10D, TNFSF10, TNFSF13, TNFSF13B, TNIP1, TNIP3, TOR1B, TP53INP1, TPD52L1, TRADD, TRAFD1, TRANK1, TREX1, TRIB2, TRIM14, TRIM21, TRIM22, TRIM25, TRIM38, TRIM5, TRIM56, TRIM69, TTC3, TTC38, TTC39B, TTLL11, TUBA1A, TXNIP, TYMP, UBA7, UBE2L6, UNC93B1, USP15, USP18, USP25, USP28, VAT1, VEGFC, VSIG10L, VWA2, WARS1, WASHC4, WNT9A, XAF1, XDH, XRN1, YEATS2, ZBP1, ZBTB42, ZBTB43, ZC3H12A, ZC3H12C, ZC3HAV1, ZCCHC2, ZFP36, ZFPM2, ZFYVE26, ZMAT3, ZMYND15, ZNF107, ZNF296, ZNF667, ZNF704, ZNFX1, ZRSR2
Column: Table_1.XLSX-Table_S5-Table_S5_The_common_DEGs_for_both_CF_and_non-CF_AEC_response_to_RV_infection
Caption: using TaqMan® pre-designed primer/probes (ThermoFisher Scientific). Details on all primer probes are listed in **Table S8**  Click here for additional data file

Genes (6): B3GNT8, IL1R2, MAN1A1, PPIA, ST6GALNAC2, ST8SIA4
Column: Table_1.XLSX-Table_S8-Unnamed_1
Caption: using TaqMan® pre-designed primer/probes (ThermoFisher Scientific). Details on all primer probes are listed in **Table S8**  Click here for additional data file

Paper: PMC7378398
